Paper: PMC9968976
Gene lists read by software from the paper's tables and supplementary files (Rummagene). Names were converted to human gene symbols, whatever the organism studied; row order is not kept.

Column: DataSheet1.docx-0-GOBP_PYROPTOSIS
Caption: Click here for additional data file
Genes (18): CASP4, NAIP, CASP8, CASP1, APIP, GSDMC, GZMA, GSDMD, DHX9, GSDME, GSDMA, NLRC4, GZMB, AIM2, ZBP1, NLRP9, GSDMB, NLRP1

Column: DataSheet1.docx-0-REACTOME_PYROPTOSIS
Caption: Click here for additional data file
Genes (27): BAK1, GZMB, ELANE, CYCS, TP63, CHMP4A, IL18, IL1A, CHMP6, CASP5, CHMP2A, CASP3, CASP1, CHMP2B, CHMP4C, IRF1, IL1B, BAX, IRF2, CHMP3, HMGB1, GSDME, TP53, GSDMD, CASP4, CHMP4B, CHMP7

Column: DataSheet1.docx-0-Genecards_Relevance_Score_1
Caption: Click here for additional data file
Genes (81): AGER, FGF21, GSDMD, AIM2, TRIM31, SDHB, NLRP9, PRDM1, IL18, CRTAC1, CASP5, ADORA1, CASP1, MST1, IL32, FOXO3, GZMA, NLRP1, CTSV, EEF2K, PTEN, TFAM, SQSTM1, BRD4, P2RX7, GBP5, PRF1, APOE, TET2, TP53, STING1, HMGB1, NLRP3, MRE11, UTS2, IRF3, GBP1, PARP1, UBR2, HDAC6, STK4, CPTP, CARD8, NLRC4, METTL3, NFE2L2, GJA1, TREM2, CASP6, CAMP, DDX3X, CEBPB, VDR, BSG, ZBP1, CASP8, IL1B, GSDMA, ADORA2B, ELAVL1, ADORA2A, GSDMC, GZMB, GSDMB, DPP9, DHX9, TXNIP, ZDHHC1, MALT1, NEK7, ADORA3, APIP, GSDME, NFKB1, CASP3, NAIP, CD274, PECAM1, CASP4, DPP8, PYCARD

Column: DataSheet1.docx-0-Union_Set
Caption: Click here for additional data file
Genes (97): GSDMB, CASP8, IL32, NFKB1, TRIM31, BAX, HMGB1, ZDHHC1, TP53, IRF1, SQSTM1, IL1B, ADORA2B, METTL3, DPP9, NLRP1, MST1, ELANE, PARP1, NLRC4, BAK1, CAMP, STK4, PTEN, GSDMD, CD274, CHMP2B, GSDMA, GSDME, GZMA, P2RX7, ELAVL1, TP63, CASP3, CHMP7, MRE11, NLRP3, DHX9, NAIP, CASP1, UTS2, AGER, PRF1, UBR2, PYCARD, GZMB, CHMP6, GBP5, ZBP1, APIP, GBP1, EEF2K, GSDMC, CPTP, CRTAC1, CHMP2A, CASP6, SDHB, IRF2, TXNIP, CARD8, STING1, ADORA1, AIM2, BRD4, CTSV, IL1A, FGF21, TREM2, TET2, NLRP9, CEBPB, ADORA2A, CHMP3, NFE2L2, IRF3, ADORA3, PECAM1, CHMP4B, FOXO3, NEK7, PRDM1, MALT1, TFAM, CASP5, GJA1, APOE, VDR, HDAC6, CHMP4C, BSG, CASP4, DDX3X, DPP8, IL18, CYCS, CHMP4A

Column: fgene-14-1087563.nxml--Gene_Id
Caption: Cytohubba plug-in (Figure 3B). The information of top 10 prognostic DEGs was presented in **Table 2**  The information of top 10 prognostic DEGsHRCASP8CASP4CASP5GSDMDCASP1NLRC4CARD8PYCARDIL18IL1B
Genes (11): GSDMD, HR, CASP8, CASP4, CARD8, PYCARD, IL18, CASP1, NLRC4, IL1B, CASP5
